Paper: PMC11222449
Gene lists read by software from the paper's tables and supplementary files (Rummagene). Names were converted to human gene symbols, whatever the organism studied; row order is not kept.

Column: 41598_2024_66085_MOESM2_ESM.xlsx-Table_S8-Unnamed_5
Genes (13): BCL11B, COL11A1, COXFA4L2, DOP1B, GPM6A, HS6ST3, NAA11, NEK1, PDIA6, PTGIS, RPS27L, TBC1D2, TTLL11

Column: 41598_2024_66085_MOESM2_ESM.xlsx-Table_S8-Unnamed_6
Genes (10): APH1B, CEBPZ, CPD, GABBR2, HIRIP3, JADE1, PLEKHJ1, RUFY1, SLC2A2, STAC3

Column: 41598_2024_66085_MOESM2_ESM.xlsx-Table_S8-Unnamed_7
Genes (7): AMH, ATP6V1C2, FIMP1, HNRNPH1, NDUFAF7, R3HDM2, SCLT1

Column: 41598_2024_66085_MOESM2_ESM.xlsx-Table_S8-Unnamed_8
Genes (5): AP3D1, C4orf33, PPP4C, QPCT, TBC1D5

Column: 41598_2024_66085_MOESM2_ESM.xlsx-Table_S9-Unnamed_13
Genes (15): CCDC117, CD14, COQ10B, MAPRE3, NUDT22, PFDN5, PPA2, PURB, RAD23A, SLC39A8, SREBF1, UBE2D3, UBE2Z, VCP, ZBTB39

Column: 41598_2024_66085_MOESM2_ESM.xlsx-Table_S9-Unnamed_14
Genes (17): AAAS, ACD, AGBL5, BANK1, CORO6, DRC3, FANCG, HSPD1, MACROD1, MYO1A, NFIX, NOCT, PHF1, RPS27, SLC9B2, SNF8, XBP1

Column: 41598_2024_66085_MOESM2_ESM.xlsx-Table_S9-Unnamed_15
Genes (15): ATPAF2, BDH2, CUTA, GIP, HSPE1-MOB4, KCNJ11, KHK, MGARP, NDUFA2, NEMP1, OGDH, PARD6A, PIGO, SP7, TTC28

Column: 41598_2024_66085_MOESM2_ESM.xlsx-Table_S9-Unnamed_16
Genes (13): C16orf86, CGREF1, DNAJB5, DRG2, MANBA, MOB4, NCR3LG1, NDUFC1, RIOX1, STAT6, STIP1, TMCO6, ZNRF3

Column: 41598_2024_66085_MOESM2_ESM.xlsx-Table_S9-Unnamed_17
Genes (13): BOLL, CALCOCO2, CENPE, CHEK2, HARS2, MYO15A, RPS17, SLC35F6, SP1, SPATA31D1, TAC3, VPS52, ZFYVE1

Column: 41598_2024_66085_MOESM2_ESM.xlsx-Table_S9-Unnamed_18
Genes (11): AMHR2, ANKRD44, CENPA, CISD2, GPR52, PITPNB, PLEKHA7, RAB33B, RAI1, RPS18, THAP11

Column: 41598_2024_66085_MOESM2_ESM.xlsx-Table_S9-Unnamed_19
Genes (13): DPYSL5, ELF2, GID4, PAPLN, PFDN6, PIK3C2A, PRDX6, PRR13, RFTN2, SLC9B1, WDR6, ZNF23, ZNRF3

Column: 41598_2024_66085_MOESM2_ESM.xlsx-Table_S9-Unnamed_21
Genes (10): ABCC8, ATP5MC2, DENND4B, HEATR4, KLHL20, MARVELD3, NRN1L, PLCL1, TAPBP, ZFYVE21

Column: 41598_2024_66085_MOESM2_ESM.xlsx-Table_S9-Unnamed_23
Genes (8): CREB3L4, CTRL, GOLGA6L10, NDUFAF3, PCBP2, RBM25, SYNGAP1, ZNF821

Column: 41598_2024_66085_MOESM2_ESM.xlsx-Table_S9-Unnamed_25
Genes (7): ATF7, LTAP1, NUMB, PSMB10, SERPINC1, ZBTB9, ZNF19

Column: 41598_2024_66085_MOESM2_ESM.xlsx-Table_S9-Unnamed_26
Genes (7): CHST4, COA8, DCAF4, KLHDC8B, SLC12A4, SRA1, UBAP2L

Column: 41598_2024_66085_MOESM2_ESM.xlsx-Table_S9-Unnamed_28
Genes (5): AP1G1, DDX28, GOLGA6L9, IK, NUP210L

Column: 41598_2024_66085_MOESM2_ESM.xlsx-Table_S10-Unnamed_7
Genes (24): ASAP1, CCDC85A, CDH13, CLMB, CRK, CTDP1, GULP1, HMOX2, IMMP2L, LARGE1, MOB2, MYD88, MYO18A, PCLO, PHF23, PSMA4, RCOR2, SAMD3, SEMA6D, SEPTIN4, SERGEF, SLCO3A1, SNCA, SPPL3

Column: 41598_2024_66085_MOESM2_ESM.xlsx-Table_S10-Unnamed_10
Genes (12): ACAA1, CDIP1, CEP170, CLDN7, DNAJC3, NUFIP2, PSMB2, RNF111, SLC25A12, SMU1, SNORC, SPINDOC

Column: 41598_2024_66085_MOESM2_ESM.xlsx-Table_S10-Unnamed_11
Genes (10): DLEC1, DNAJA1, GIGYF2, HS6ST3, KIF18A, MARK2, METAP1D, MYO1E, RAMAC, SDCCAG8

Column: 41598_2024_66085_MOESM2_ESM.xlsx-Table_S10-Unnamed_13
Genes (6): BTAF1, BTBD1, DLG4, KIAA0319L, METTL15, RERE

Column: 41598_2024_66085_MOESM2_ESM.xlsx-Table_S10-Unnamed_14
Genes (6): ACADVL, CPEB3, OTUB1, SLC45A1, TFAP2E, TM6SF1

Column: 41598_2024_66085_MOESM2_ESM.xlsx-Table_S10-Unnamed_15
Genes (7): AGO4, CCDC92, ELAVL4, GABARAP, HDGFL3, MACROD1, MSL2
